Paper: PMC2658010
Gene lists read by software from the paper's tables and supplementary files (Rummagene). Names were converted to human gene symbols, whatever the organism studied; row order is not kept.

Column: jmv0080-1615.nxml--Unnamed_0; jmv0080-1615.nxml--Genotype
Caption: no significant differences in the distribution of UL146 and UL139 genotypes among continents (Tables I**V**)  Geographical Distribution of UL139 GenotypesG1G2G3G4G5G6G7G8Totals=178
Genes (6): MSH5 CLIC1 C6orf47 GPANK1 PRB3 BAG6
